Paper: PMC7893891
Gene lists read by software from the paper's tables and supplementary files (Rummagene). Names were converted to human gene symbols, whatever the organism studied; row order is not kept.

Column: 12860_2021_343_MOESM1_ESM.xlsx-Fig3B_D7vsD0__DEG-Gene_name
Caption: MNs driven by chemical stimuli (Fig. 3b and list of DEG in Additional file **1**)  Additional file 1. List of differentially expressed genes (DEG) at each stage of MN development that were found to be significantly (p < 0.001) up or downregulated compared to the transcriptome profile of iPSC (D0). Additionally, DEG between two consecutive cell types are included
Genes (1228): AARS1, AASS, ABCC4, ABCG1, ABHD6, ACAA2, ACKR3, ACOXL, ACSL6, ACTA2, ADAM12, ADAMTS17, ADAMTS18, ADAMTS8, ADAMTS9, ADAMTSL1, ADAR, ADCY2, ADCY6, ADD2, ADGRD1, ADGRG1, AFF2, AFF3, AGBL1, AGO2, AHR, AIM2, AK4, AKIRIN1, AKR1E2, ALDH1B1, ALDH5A1, ALG9, ALK, AMBP, AMN1, AMPH, ANK2, ANKDD1B, ANKFN1, ANKRD18B, ANKRD36B, ANKRD36C, ANOS1, ANTXR2, AP1M1, AP1M2, AP1S2, APBA1, APBA2, APBB1, APC2, APELA, APLNR, APLP1, APOBEC3F, APOBEC3G, APOLD1, ARFGAP3, ARFGEF3, ARHGAP10, ARHGAP24, ARHGEF17, ARHGEF25, ARHGEF28, ARHGEF3, ARHGEF4, ARID3B, ARID3C, ARID5B, ARK2C, ARL3, ARL4C, ARMC3, ARNT2, ARRDC3, ASB18, ASCL1, ASIC1, ASIC2, ASRGL1, ASXL1, ASXL2, ASXL3, ATOH8, ATP10D, ATP2B4, ATP6V0E2, ATP6V1B1, ATP7B, ATP8A2, ATP9A, B3GALT1, B3GALT5, B3GNT7, BAALC, BACE1, BAHCC1, BBS2, BBS5, BCAT1, BCL11A, BCL11B, BCO1, BCOR, BCORL1, BEAN1, BEND4, BICDL1, BMP1, BMP3, BMP7, BMPR1B, BNC2, BNIP3, BOC, BRINP1, BRINP3, BTG2, C14orf132, C16orf54, C1GALT1, C20orf203, C5orf46, C6orf118, C6orf132, C6orf141, CA11, CA4, CACNA1B, CACNA2D1, CACNB3, CACNG5, CACNG7, CACNG8, CADM1, CADM2, CADM3, CALB1, CALN1, CAMK2A, CAMK2D, CAMK2N1, CAPRIN2, CARD10, CARD11, CARMIL1, CASD1, CATSPERG, CBFA2T3, CBL, CBX8, CCBE1, CCDC102B, CCDC112, CCDC167, CCDC169-SOHLH2, CCDC178, CCDC186, CCDC191, CCDC192, CCDC6, CCDC60, CCDC7, CCDC85A, CCDC85C, CCDC92, CCDC92B, CD200, CD24, CD2AP, CD47, CDC42EP3, CDC42EP4, CDCA7L, CDCP1, CDH1, CDH10, CDH11, CDH12, CDH2, CDH24, CDH3, CDH6, CDH7, CDK2AP1, CDK5RAP3, CDKN1A, CDON, CDS1, CEBPZ, CELF3, CELF6, CELSR1, CELSR2, CEMIP2, CEP112, CEP170B, CEP70, CERCAM, CFAP144, CFAP20DC, CFAP221, CFAP299, CFAP43, CFAP44, CFAP47, CFAP91, CGN, CGNL1, CHD3, CHODL, CHRD, CHRNA3, CHRNB4, CHST8, CKB, CKMT1B, CLDN2, CLGN, CLIP2, CLIP4, CLSTN2, CLU, CLVS1, CNKSR3, CNMD, CNR1, CNRIP1, CNTFR, CNTN1, CNTNAP3B, COA7, COL26A1, COLEC12, COLGALT2, COTL1, CPE, CPXM1, CRABP2, CRB1, CRB2, CREB5, CRIPTO, CRTAC1, CRTC3, CRYBG1, CSGALNACT1, CSMD1, CSMD3, CSPG5, CST3, CTNNA3, CUEDC1, CUEDC2, CXCL12, CXCR4, CXXC4, CXXC5, CYB5A, CYCS, CYP19A1, CYP2S1, CYP7B1, DACH1, DACT2, DCC, DCLK2, DCX, DDI2, DDIT4, DDX21, DENND2A, DENND2B, DENND6B, DET1, DGKB, DGKK, DHX32, DIAPH1, DIO3, DIRAS2, DLL3, DLL4, DMD, DMXL2, DNAH1, DNAH6, DNAJB6, DNMT3A, DNMT3B, DOK6, DPF3, DPPA4, DPYD, DPYSL5, DRC3, DRP2, DSCAM, DTNA, DTX4, DUOX1, DYNC2I1, DYNC2LI1, DYRK4, EBF1, EBF2, EBF3, EBF4, EDIL3, EEPD1, EFCC1, EFEMP1, EFNA5, EFNB1, EFNB2, ELAPOR1, ELAVL3, ELAVL4, ELFN1, ELOVL2, ELOVL7, EMB, EMID1, EML1, EMX1, ENAH, ENO3, ENOX1, ENPEP, ENTREP1, EOGT, EPB41L4B, EPCAM, EPHA3, EPHA4, EPHA7, EPHB2, EPHB3, ERICH3, ESCO1, ESRP1, ESRP2, ESRRG, ETS1, ETS2, EXOC6, EXT2, EYA4, EYS, EZR, F2, FAM110B, FAM13C, FAM161B, FAM169A, FAM222A, FAM228B, FANK1, FBLIM1, FBLN2, FBLN7, FBN1, FBRS, FBXO10, FBXO25, FBXW2, FEZF2, FGF10, FGF13, FGF14, FGF17, FGF2, FGF9, FHDC1, FHIP1A, FHIP2B, FHOD3, FIGNL2, FKBP9, FLNC, FLT1, FLVCR1, FMN2, FN1, FNDC5, FOXB1, FOXN3, FOXO1, FOXO4, FOXP2, FOXP4, FREM1, FRMD4B, FRMPD3, FRRS1L, FSD1L, FSIP2, FUT1, FYN, FZD1, FZD10, FZD5, FZD6, GAA, GAB2, GABRA5, GABRB1, GABRB3, GABRG3, GALNT14, GALNT17, GALNT6, GAS1, GAS6, GCLM, GCNT4, GDI2, GFOD1, GFPT2, GFRA1, GHR, GKAP1, GLB1L3, GLCE, GLDN, GLI3, GLRA2, GLRB, GLYAT, GLYATL2, GLYCTK, GNA14, GNG12, GNL3L, GPC4, GPC5, GPCPD1, GPR153, GPR155, GPR161, GPR162, GPR176, GPRIN3, GREB1, GREB1L, GRHL2, GRIA1, GRIA4, GRID2, GRIK1, GRIK4, GRIN2B, GRK4, GRK5, GRM4, GSN, GSTA4, GTF2E1, H1-0, HABP4, HCFC2, HCN1, HDAC6, HECW1, HECW2, HEG1, HEMK1, HERC3, HES4, HGSNAT, HHIPL1, HIVEP1, HIVEP3, HK1, HMCN2, HMGCLL1, HMX2, HNF1B, HOOK1, HOOK2, HOXA1, HOXA2, HOXA3, HOXB1, HOXB2, HOXB3, HOXB7, HOXB8, HOXB9, HOXC4, HOXD3, HOXD4, HPN, HS1BP3, HS3ST3B1, HSD11B2, HSPA4, HTR2C, HTR7, HYDIN, ICA1, IDH2, IER5L, IFI16, IFITM2, IFT88, IGDCC3, IGFBP2, IGFBP5, IGFBPL1, IGSF21, IKZF2, IL11RA, IL1RAPL1, ILDR2, IMPG2, INHBA, INTS13, INTS6L, IP6K3, IQSEC2, IRF6, IRS4, IRX1, IRX3, IRX5, ITGA3, ITGB5, ITPR2, ITPR3, JADE1, JADE2, JAG1, JAKMIP1, JAM2, JARID2, JAZF1, JPH1, JPH4, JUP, KALRN, KAT2B, KBTBD8, KCMF1, KCNA4, KCNC1, KCND2, KCNH2, KCNH7, KCNIP2, KCNIP4, KCNJ12, KCNK1, KCNK2, KCNN3, KCNQ3, KCTD8, KDM6B, KDR, KIAA0040, KIAA0825, KIAA1755, KIF13A, KIF26B, KIFAP3, KIFBP, KIRREL3, KIT, KITLG, KLF6, KLF7, KLHDC8A, KLHL32, KLHL7, KLKB1, KPNA3, KRT18, L1TD1, LAD1, LAMC2, LAMP5, LARGE2, LARP1, LARS1, LASP1, LDLRAD4, LEF1, LEKR1, LEMD3, LFNG, LHFPL4, LIFR, LIMCH1, LIN28A, LINGO1, LMTK1, LNPEP, LOC728392, LRAT, LRFN5, LRIG3, LRMDA, LRP1B, LRP2, LRP8, LRRC2, LRRC27, LRRC3B, LRRC7, LUZP2, LYAR, LYST, LZTFL1, LZTS1, MACC1, MACROH2A2, MAL, MAN1A1, MAN2A2, MAN2B2, MAP1A, MAP1B, MAP2, MAP3K21, MAP6, MAP7, MAP9, MAPK11, MARCHF6, MARVELD3, MBD6, MBP, MCF2L, MDGA1, MDK, MDN1, ME3, MECOM, MEGF10, MEIS1, MEIS2, MEOX1, METRN, METTL24, METTL8, MEX3C, MFAP3L, MFGE8, MGAT3, MGAT4C, MGAT5B, MLLT3, MLXIPL, MMAB, MMP17, MMP2, MMP25, MMRN1, MN1, MOK, MORC4, MORN1, MOXD1, MPP1, MPP2, MROH8, MSX1, MTAP, MTARC2, MTCL1, MTCL3, MXRA8, MYC, MYLIP, MYO16, MYO1D, MYOF, MYOZ3, NAA15, NAA38, NACC1, NALCN, NANOG, NBPF1, NBPF15, NBPF20, NBPF8, NCALD, NCAM1, NCKAP5, NCOA6, NDNF, NECAB1, NEDD9, NEK3, NEK5, NELL1, NES, NEURL1, NEURL1B, NEUROD1, NEUROG2, NFASC, NFE2L3, NFIB, NHLH1, NIBAN1, NID2, NIP7, NIPAL1, NKAIN2, NKD1, NKX6-2, NLGN4X, NLN, NLRC3, NME5, NMNAT2, NMUR2, NNMT, NOD1, NOLC1, NPC1L1, NPHP1, NPPC, NPR1, NPR2, NPTXR, NR2C1, NR2F1, NR2F2, NR3C1, NR5A2, NRCAM, NRG1, NRG2, NRIP1, NRP1, NRP2, NSUN2, NTN1, NTNG1, NTRK1, NTRK2, NTRK3, NWD2, OAF, OAZ2, ODF2, OLFM1, OLFM2, ONECUT1, ONECUT2, OPCML, OR51B5, OSBPL10, OSBPL6, OTUD4, OTX2, PABIR3, PACRG, PALB2, PALLD, PAPSS2, PAWR, PAX2, PAX3, PAX6, PBX4, PCBP4, PCDH1, PCDH17, PCDH19, PCDH8, PCDH9, PCED1A, PCNX2, PCSK2, PDCD4, PDE10A, PDE7B, PDE8B, PDGFC, PDP1, PDZD4, PEX5L, PEX6, PGM5, PGPEP1, PHACTR2, PHC1, PHC2, PHLDA1, PHYHIPL, PIDD1, PIK3C2A, PIK3C2B, PIK3R1, PIM2, PIP4P2, PKNOX2, PLA2G12A, PLAGL1, PLCB1, PLCE1, PLEKHA1, PLEKHG1, PLK3, PLXNA2, PLXNA3, PLXNC1, PMEPA1, PMFBP1, PMM2, POLR3G, POMP, POU3F2, POU6F2, PPL, PPM1B, PPM1H, PPP1R14C, PPP1R9B, PPP3CA, PRDM1, PRDM14, PRDM8, PRELID2, PREP, PREX2, PRKCE, PRKCI, PRKN, PRKX, PRMT8, PROS1, PROX1, PRR14, PRR5L, PRRT2, PRSS23, PRSS8, PRTG, PRUNE2, PSD3, PSTPIP1, PTBP3, PTCH1, PTCH2, PTCHD1, PTCHD4, PTGR3, PTN, PTPN3, PTPRO, PUS7, PYGO1, QSER1, RAB17, RAB27B, RAB31, RAB3B, RAB9B, RABEPK, RABL2A, RAI1, RARA, RARB, RASGRP2, RASSF4, RB1CC1, RBFOX1, RBFOX3, RBM20, RBM47, RBPMS, RBPMS2, RCAN3, RELN, RET, RFX2, RGL3, RGMA, RGMB, RGS12, RGS20, RGS22, RGS8, RHBDL2, RHBDL3, RILPL1, RIN2, RND3, RNF144A, RNF207, RNF212B, RNF217, RNMT, ROBO2, ROR1, ROR2, RPF2, RPL7L1, RPS4Y1, RRBP1, RSPO4, RTN1, RUSC2, RYR2, RYR3, S100A11, S1PR1, SACK1F, SAMD12, SAMD3, SASH1, SATB2, SAV1, SAXO6, SCD5, SCML1, SCN3A, SCN7A, SCN9A, SCNN1A, SCRG1, SCUBE2, SCUBE3, SDK2, SEC24D, SEC31B, SEL1L3, SEMA3C, SEMA5B, SEMA6A, SENP7, SEPHS1, SERPINB4, SERPING1, SESN1, SESTD1, SETBP1, SETD7, SGTB, SH2D3A, SH3GL3, SHANK2, SHISA2, SHISA3, SHISAL1, SKAP1, SKAP2, SKIDA1, SKIL, SLC12A2, SLC14A2, SLC15A3, SLC16A2, SLC16A3, SLC17A9, SLC24A3, SLC29A4, SLC2A1, SLC2A3, SLC30A4, SLC37A1, SLC38A1, SLC39A14, SLC43A1, SLC44A1, SLC44A3, SLC4A8, SLC5A12, SLC6A12, SLC6A15, SLC6A16, SLC7A8, SLC8A3, SLC9A7, SLCO1B1, SLCO4A1, SLCO6A1, SLFN13, SLIT1, SLITRK5, SLITRK6, SMAD6, SMAD7, SMARCD3, SMPD1, SMPD3, SMPDL3B, SMTNL2, SMUG1, SMYD2, SNAP25, SNAP91, SNCA, SNCAIP, SNTB1, SNTG1, SOAT1, SOBP, SORCS3, SOX3, SOX5, SPATA13, SPATA18, SPATA7, SPATS2L, SPEF2, SPINT1, SPMIP5, SPOCK2, SPOCK3, SPON1, SPP1, SPRY4, SPSB4, SPTB, SPTLC2, SRGAP3, SRRM4, ST14, ST18, ST6GAL1, ST8SIA1, ST8SIA2, ST8SIA4, STARD10, STAU1, STC2, STEAP3, STIM1, STK32A, STOX1, SULF1, SULF2, SULT1C3, SVEP1, SYCP2L, SYN2, SYNCRIP, SYNE1, SYNE2, SYNJ1, SYNPO2, SYT13, SYT14, SYT2, SYT6, TAF4B, TAGLN3, TANC2, TARS1, TASOR2, TBC1D19, TBC1D9, TCTN1, TDRP, TEC, TENM1, TENM2, TENM4, TENT5B, TERF1, TESMIN, TF, TFE3, TGFB2, TGIF1, THNSL2, TIAM1, TIAM2, TIGIT, TLE1, TLE4, TM4SF18, TMCO4, TMEM132D, TMEM164, TMEM167A, TMEM169, TMEM176A, TMEM176B, TMEM196, TMEM200A, TMEM26, TMEM268, TMEM45A, TMEM47, TMEM62, TMEM88, TMEM8B, TMEM98, TMSB4X, TMTC4, TNC, TNFRSF11A, TNFRSF19, TNFRSF8, TNIK, TNR, TNRC18, TNS3, TPPP3, TRANK1, TRDN, TRIB1, TRIM24, TRIM71, TRMT9B, TRNP1, TSC22D3, TSHZ1, TSHZ2, TSLIG3A, TSPAN11, TSPAN18, TSR1, TTC13, TTC3, TTC9, TTLL11, TTLL7, TTLL9, TUBA4A, TUNAR, TWNK, TXLNG, TXNIP, TXNL1, UBALD1, UBE2D4, UBE2G1, UBR5, UGP2, ULK2, UNC13A, UNC5B, UNC80, URM1, USO1, USP12, USP44, USP9X, UTP20, VASH1, VASH2, VAT1L, VAX2, VCL, VDAC1, VIM, VPS13C, VPS37B, VSIG10, VSNL1, VSTM2A, VSX1, VWDE, VXN, WASF3, WDR13, WDR19, WDTC1, WIPF1, WLS, WNT2B, WNT5A, WNT5B, WNT7A, WWC2, XIAP, XRCC2, YAF2, YWHAG, YWHAH, ZBBX, ZBTB16, ZBTB17, ZBTB2, ZBTB20, ZBTB3, ZBTB44, ZC3H6, ZDHHC22, ZDHHC23, ZEB1, ZEB2, ZFHX3, ZFP42, ZFPM2, ZHX3, ZMIZ1, ZNF107, ZNF121, ZNF195, ZNF202, ZNF273, ZNF439, ZNF441, ZNF480, ZNF483, ZNF488, ZNF491, ZNF503, ZNF516, ZNF521, ZNF584, ZNF589, ZNF703, ZNF704, ZNF708, ZNF709, ZNF724, ZNF804A, ZNF850, ZNF860, ZNF862, ZNF883, ZNF93, ZSCAN1, ZSCAN10, ZSCAN2, ZSWIM5

Column: 12860_2021_343_MOESM1_ESM.xlsx-Fig3C_D13vsD7-FOXP2
Genes (114): ABAT, ACKR3, ADAMTS5, ANOS1, ANXA2, ATP6V1B1, C14orf132, CA4, CACNA2D3, CAMK4, CATSPERG, CAV2, CCSER1, CDH13, CDH20, CDON, CERKL, CLRN1, CLSTN2, CNKSR3, CNR1, COL5A2, CRHBP, CSMD2, CSPG5, CXXC4, DBX1, DCC, DCX, EBF3, ELAVL3, EPB41L4A, EPHA3, ERBB4, ETS1, FAT4, FBLN2, FOXA1, FREM1, GASK1B, GPRIN3, HOXD3, HSD11B2, IGFBP5, IL32, INSM1, INSYN1, IP6K3, KCNIP4, LEMD3, LIFR, LRP1B, MAPK11, MCF2L, MDGA1, MEOX1, MINDY4B, NDNF, NECAB1, NEK3, NEK5, NEUROD1, NPPB, NR2F1, NR3C1, NUDT8, ONECUT2, OSBPL10, PARM1, PCSK2, POU3F3, POU3F4, PRDM8, PRICKLE1, PTN, RAB27B, RNF150, RNF152, SEMA3E, SHC2, SHISA3, SLC24A3, SLC25A48, SLC6A12, SLC7A14, SLC7A8, SLITRK1, SNTG1, ST18, STMN2, SVOP, SYP, SYT4, TGFB2, TLE1, TMEM176A, TMEM176B, TNFRSF9, TRPS1, TTC6, TUBB3, TUBB4A, UNC13A, VXN, WNK2, WNT5A, WNT7A, XKR7, ZC3H11B, ZIC3, ZIC5, ZNF385B, ZNF536, ZSWIM6

Column: 12860_2021_343_MOESM1_ESM.xlsx-Fig3C_D18vsD13-Unnamed_0
Genes (218): ABAT, ABCC4, ABCG1, ABCG4, ACSL6, ACTL6B, ADAMTS10, ADCYAP1R1, ADGRA1, AK4, AKAP6, AKR1C1, AMER2, AMER3, ANKRD18B, ANOS1, APC2, APOBEC3G, ATCAY, ATP1A3, ATP8A2, BCL11A, BICDL1, BRINP1, C14orf132, CACNA1B, CACNG5, CASZ1, CCBE1, CCSER1, CDK5R1, CELF3, CELF4, CHAT, CHRNA4, CHST8, CHST9, CLVS2, CNKSR3, CNTN1, CNTN2, CNTN5, CNTNAP2, CNTNAP5, COL4A5, COL4A6, CPEB4, CPLX1, CPNE8, CPS1, CSMD3, CXXC5, CYP26B1, DCX, DLC1, DMTN, DNAJC22, DNER, DSCAM, DTX1, DUSP26, EBF3, ECEL1, EDIL3, EEF1A2, ELAVL3, ENPP1, EPHA5, FAIM2, FAM163A, FAM171B, FGFR4, FOXP2, GABRG2, GAD1, GALNTL6, GAP43, GLI3, GMIP, GREM2, GRIA2, GRIA4, GRIN2A, GRM2, HECW1, HIP1R, HMGA2, HSPA12A, IL1RAPL2, IQCJ-SCHIP1, ISL1, ISLR2, JPH4, KCNB2, KCND2, KCNH2, KCNIP1, KCNN1, KCNQ2, KCTD16, KIF5A, KIF5C, KIT, LAMA4, LIN28A, LMTK3, LRP1B, LRRC7, LYN, LZTFL1, LZTS1, MACO1, MAFA, MAFB, MAPRE2, MAST1, MINAR1, MMP17, MTUS2, NACAD, NAV1, NAV2, NCAN, NDRG4, NEFL, NEFM, NFIA, NHLH2, NMNAT2, NR5A2, NRG1, NRXN2, NRXN3, NSG1, NSG2, NTNG1, NYAP2, OPCML, OTP, P2RX3, PAK3, PAX2, PAX5, PAX8, PCDH7, PCDH9, PCSK1N, PDE1C, PDE4B, PDZRN4, PHACTR3, PHLDA1, PLCL1, PLEKHA6, PLXNA4, PMEPA1, POU2F2, POU3F3, PPP1R16B, PPP2R2C, PRTG, PSD2, PTPRZ1, RALYL, REEP1, RET, RFX8, RHOBTB3, RIMBP2, ROR2, RUNDC3A, RUNDC3B, RXRG, SAMD5, SCML4, SCN2A, SCN3A, SCN9A, SEMA6D, SEPTIN3, SGIP1, SH2D3C, SHD, SIAH3, SLC1A2, SLC24A3, SLC35F4, SLC5A7, SLC7A11, SLC8A1, SLIT1, SLIT2, SLIT3, SNAP91, SNTG1, SPNS2, SPOCK3, ST6GAL2, ST8SIA4, STAR, STMN2, STMN4, SUSD6, SVOP, SYP, SYT16, TBC1D30, TOM1L1, TRABD2A, TRIM67, TSPAN7, UBE2QL1, UNC13A, UNC5A, VXN, XKR4, ZBTB7C, ZNF536

Column: 12860_2021_343_MOESM1_ESM.xlsx-Sheet9-Gene_Name
Genes (701): AASS, ABCA5, ABCC8, ABCD2, ABLIM1, ABLIM3, ACHE, ACKR3, ACSL1, ACSL3, ACSL6, ACTG2, ADAM12, ADAMTS19, ADAMTS5, ADAMTSL1, ADAMTSL3, ADCY2, ADCYAP1R1, ADGRA1, ADRA1A, AGO1, AHR, AK4, AKAP12, AKR1C2, ALCAM, ALDH1A1, ALDOC, AMER2, AMER3, ANAPC4, ANK3, ANO4, ANO5, ANXA2, APC, APOL6, ARFGEF3, ARHGAP20, ARHGAP24, ARHGEF28, ARID5B, ARL4D, ARPP21, ARSJ, ASAH1, ASCL1, ATOH8, ATP2B2, ATP2B3, ATP8A2, BARD1, BCL3, BCL6, BEGAIN, BEX5, BHLHE40, BIRC5, BMP3, BMPER, BNC2, BOC, BRCA1, BRCA2, BRINP1, BTG1, C1QL4, C1orf226, C21orf58, C22orf42, C2orf80, CA10, CACNA1E, CACNG2, CACNG8, CADM2, CALB1, CALN1, CALY, CAMK2B, CARM1, CBFA2T2, CBX2, CCDC178, CCDC184, CCDC34, CCDC85C, CCDC88B, CCNB2, CCNJL, CCSER1, CD37, CD8B, CDC14A, CDC20, CDC25B, CDC42EP2, CDH10, CDH11, CDH12, CDH18, CDH22, CDH8, CDH9, CDK1, CDS1, CDT1, CECR2, CELF5, CELSR2, CEP128, CFH, CFI, CHAF1A, CHAT, CHD5, CHD7, CHRDL1, CHRM2, CHRM3, CHRNA3, CIT, CKB, CLMP, CLRN1, CMTM7, CNTN1, CNTN2, CNTNAP2, COL24A1, COL3A1, COTL1, CP, CPNE8, CRABP2, CRB1, CRTAC1, CRYBG3, CSGALNACT1, CSMD1, CSMD2, CXCL12, CYP26B1, CYP4X1, CYTL1, DAB2, DACH1, DACT2, DCDC2, DDX60L, DEPDC1B, DGKA, DGKE, DIO3, DIPK1A, DISP2, DKK2, DLL3, DLL4, DMD, DMTN, DNAH1, DNAJC6, DNM3, DOCK6, DPP10, DRD2, DTL, E2F1, E2F7, EBF2, EBF3, ECEL1, ECT2, EDIL3, EEF1A2, EFS, EGFR, ELFN2, ELOVL4, EMP2, ENOX1, EPB41L3, EPB41L4A, EPB41L4B, EPB41L5, EPDR1, EPHA5, EPHA6, EPS15, ESPL1, EXO1, EYA2, EZH2, FAM110C, FAM133A, FAM13A, FAM171B, FAR2, FGF12, FGFR1, FGFR2, FGFR3, FKBP1B, FLRT2, FMN1, FNDC4, FNDC5, FOXM1, FOXN4, FOXP4, FREM2, FSTL5, FUT9, FZD7, FZD9, GAA, GABRA2, GABRA3, GABRG2, GADD45G, GALNT14, GALNTL6, GAP43, GARNL3, GAS6, GDF11, GEN1, GJD2, GLDC, GLI3, GLRA3, GLRB, GNAL, GPR139, GPR158, GPR180, GPR39, GPR50, GPR85, GPRC5B, GPRIN3, GRAMD1B, GRIA2, GRIA4, GRID2, GRIN1, GRIN2B, GRIN2D, GRIN3A, GRM1, GTSE1, GUCY1B1, H1-3, H1-5, H2AC12, H2AC13, H2AC14, H2AC16, H2AC17, H2BC12, H2BC14, H2BC17, H3C10, H3C11, H3C2, H3C4, H3C6, H3C7, H3C8, H4C13, H4C6, HCN1, HCRTR2, HES6, HEYL, HIC2, HJURP, HMGB2, HMGCLL1, HNRNPUL1, HOMER3, HOOK1, HOXB1, HPCAL4, HS3ST3A1, HS3ST3B1, HS3ST4, HS6ST3, HSPA12A, HTR1E, HTR7, HYCC1, IDS, IFI6, IGDCC3, IGF2BP1, IGFBP7, IGFBPL1, IGLON5, IKZF2, IL13RA1, IL1RAP, IL1RAPL1, IL6ST, IMPA2, INAVA, INCENP, INHBA, INSM1, IQCJ-SCHIP1, IQSEC2, IRAK2, IRX3, IRX5, ISM2, ITGA1, JAG1, JAKMIP1, JPH4, KCNC2, KCND2, KCNK10, KCNK17, KCNK3, KCNK5, KCNK9, KCNQ3, KCNV1, KCTD8, KDR, KIDINS220, KIF14, KIF18B, KIF22, KIF3A, KIF4A, KIF5C, KITLG, KLHDC8A, KLHL14, KLHL29, KLHL4, KSR2, LAMA3, LBH, LDLRAD4, LFNG, LGR4, LIFR, LIMD2, LIN28A, LIN7A, LINGO2, LOC107985729, LONRF2, LPAR1, LPCAT4, LRAT, LRFN5, LRIG1, LRRC3B, LRRC7, LRRN1, LUM, LUZP2, MACROH2A1, MAGEE1, MAN1C1, MAP3K21, MAP3K5, MAP7D2, MAPKAPK2, MARCHF1, MAST4, MCF2L, MCM5, MCM7, MCM8, MDGA1, MDGA2, METRN, MFAP3L, MFSD6, MGAT4C, MINDY4B, MKI67, MN1, MND1, MPPED2, MSI1, MTAP, MTUS2, MYBL1, MYBL2, MYCN, MYO10, MYO1B, MYO5A, NAP1L2, NCAM2, NCAPG, NDFIP1, NDNF, NEIL3, NES, NEURL1B, NEUROD1, NEUROD4, NEUROG2, NFIA, NFIB, NFKBIZ, NHLH1, NID2, NIN, NKAIN3, NMU, NNMT, NOL4, NOTCH1, NPR2, NPY5R, NR3C2, NR6A1, NRARP, NRG1, NRIP1, NRXN2, NSG2, NTNG1, NTRK3, NUF2, NWD2, NXPH1, NYAP2, NYNRIN, ODF2L, OLFM1, OLFM3, OSMR, P3H2, PALMD, PAPSS1, PARD3B, PARM1, PARPBP, PCDH10, PCDH11Y, PCDH7, PCSK1N, PDE4D, PDE4DIP, PDE5A, PDE7B, PDE8B, PDIA2, PDP1, PDPN, PEG10, PEX3, PFKP, PGM2L1, PHC2, PHLDA1, PID1, PIP5K1B, PKDCC, PKP4, PLAGL2, PLCH1, PLK2, PLPP3, PLPP4, PLPPR4, PLXNA2, POLA2, POSTN, POU3F2, PPFIA2, PPFIBP2, PPP1R14C, PPP2R2C, PRDM12, PRDM5, PRDM8, PREPL, PREX2, PRKCB, PRKD3, PRKG1, PRMT2, PRMT8, PROS1, PROX1, PRRG3, PRTG, PRUNE2, PSRC1, PTCHD1, PTGER4, PTPN13, PTPN5, PTPRR, PTPRT, PTPRZ1, RAB27B, RAB3B, RAB3C, RAPGEF4, RAPGEF5, RARA, RASD1, RAVER1, RBM47, RCOR2, REEP1, REEP6, RERG, RETREG1, RFC3, RFX8, RGS16, RGS20, RGS3, RHBDL3, RIMS1, RIT2, ROBO3, RPL29, RPS19, RRM2, RSPO2, RTN1, RUNDC3B, RUNX1, RYR2, S100A10, S1PR1, SALL1, SALL4, SAMD11, SCD5, SCG2, SCN1A, SCN2A, SCN3A, SCN3B, SCN9A, SDK1, SEC61A2, SEMA3E, SEMA4A, SEMA4F, SEMA5B, SEMA6A, SERINC1, SEZ6L, SF1, SFRP2, SFRP4, SFXN3, SGCD, SGCZ, SH3GL3, SHANK2, SHC3, SHISAL1, SHTN1, SKI, SLC12A2, SLC12A5, SLC15A3, SLC17A6, SLC17A8, SLC1A1, SLC22A4, SLC25A48, SLC35F3, SLC41A2, SLC44A3, SLC4A10, SLC4A8, SLC5A7, SLC6A16, SLC7A8, SLC9A6, SLC9A7, SLITRK1, SLITRK3, SMAD1, SMAD9, SMIM13, SMOC2, SNCA, SNTG1, SOCS2, SOX3, SP8, SPAG5, SPATA46, SPEG, SPOCK3, SPSB4, SPTAN1, SPTBN1, SPTBN4, SRD5A1, SSTR1, ST18, ST6GAL2, ST8SIA4, ST8SIA6, STARD13, STAT3, STIM2, STPG1, SUSD2, SVEP1, SYN1, SYN2, SYNDIG1, SYNE1, SYNE2, SYNPO, SYNPO2, SYT13, SYT16, SYT4, SYTL5, TAC1, TACC3, TACR3, TAFA1, TBC1D30, TCEAL2, TCERG1L, TCF3, TCF4, TEAD2, TENM1, TFDP2, TGFBI, TGIF1, TGM2, THSD7B, TIAM2, TIE1, TIMELESS, TLE1, TMEFF2, TMEM130, TMEM14A, TMEM151B, TMEM176B, TMEM196, TMEM268, TMEM35A, TMEM63C, TMOD2, TMX4, TNC, TOX2, TOX3, TPX2, TRAK1, TRIM22, TRIM71, TRPC5, TSPAN11, TSPAN14, TSPAN18, TSPAN7, TTC3, TTC9, UNC13A, UNC5C, VAT1L, VAV3, VGF, VGLL3, VSNL1, VSX1, VWA1, VXN, WDR62, WFIKKN1, WNT4, WNT5A, WNT7A, XPR1, YPEL4, ZBTB16, ZBTB18, ZBTB38, ZDHHC11B, ZFR2, ZHX2, ZNF385B, ZNF804B

Column: 12860_2021_Article_343.nxml--MAPK-signaling_pathway
Caption: resulted in heterogeneous populations consisting of several MN subtypes. Applying the same differentiation protocol [**6**]  MN specification based on log2-fold change in RNA-Seq transcript levels at D28 versus D0 of the differentiation protocol. The p-values were calculated with the R-package. Negative log2-fold change corresponds to gene downregulation and the positive values indicate gene activation. ↓ indicates the gene is expected to be downregulated in the MN subtypeGeneral motor neuronISL1ISL2LHX3Hypaxial motor columnHB9Pre-ganglionic columnNOS1ZEB2FOXP1Spinal accessory columnRUNX1PHOX2BMedial LMCFOXP2ALDH1A2Lateral LMCMedian motor column
Genes (35): CACNA1B, CACNA1E, CACNA2D1, CACNA2D3, CACNB3, CACNG2, CACNG5, CACNG7, CACNG8, CDC25B, EGFR, ERBB4, FGF2, FGFR1, FGFR2, FGFR3, FGFR4, FLT1, GNG12, IL1RAP, KDR, KIT, KITLG, MAP3K5, MAPKAPK2, MECOM, MYC, NTRK1, NTRK2, PPM1B, PRKCB, PTPN5, PTPRR, RASGRP2, TGFB2

Column: 12860_2021_Article_343.nxml--Calcium_signaling_pathway
Genes (28): ADCY2, ADRA1A, CACNA1B, CACNA1E, CAMK4, CHRM2, CHRM3, CXCR4, EGFR, ERBB4, GNA14, GNAL, GRIN1, GRIN2A, GRIN2D, GRM1, HTR7, ITPR2, ITPR3, P2RX3, PRKCB, RYR2, RYR3, STIM1, STIM2, TACR3, TRDN, VDAC1

Column: 12860_2021_Article_343.nxml--Neuroactive_ligand-receptor_interaction
Genes (42): ADCYAP1R1, ADRA1A, APLNR, CHRM2, CHRM3, CHRNA3, CHRNA4, CHRNB4, CNR1, DRD2, F2, GHR, GLRA2, GLRA3, GLRB, GPR50, GRIA1, GRIA2, GRIA4, GRID2, GRIK1, GRIK4, GRIN1, GRIN2A, GRIN2B, GRIN2D, GRIN3A, GRM1, GRM4, HCRTR2, HTR7, LPAR1, NMU, NMUR2, NPY5R, NR3C1, P2RX3, PTGER4, S1PR1, SSTR1, TAC1, TACR3

Column: 12860_2021_Article_343.nxml--Axon_guidance
Genes (28): BMP7, BMPR1B, BOC, CXCL12, CXCR4, DCC, DPYSL5, ENAH, EPHA3, EPHA4, EPHA5, EPHA6, EPHA7, EPHB2, EPHB3, FYN, NRP1, NTN1, NTNG1, PAK3, PTCH1, RGMA, RGS3, ROBO2, SLIT1, SLIT2, TRPC5, WNT4

Column: 12860_2021_Article_343.nxml--Cholinergic_synapse
Genes (20): ACHE, ADCY2, ADCY6, CACNA1B, CAMK4, CHRM2, CHRM3, CHRNA3, CHRNA4, CHRNB4, CREB5, FYN, GNG12, ITPR2, ITPR3, KCNJ12, KCNQ2, KCNQ3, PRKCB, SLC5A7

Column: 12860_2021_Article_343.nxml--Unnamed_0
Genes (11): ALDH1A2, FOXP1, FOXP2, ISL1, ISL2, LHX3, MNX1, NOS1, PHOX2B, RUNX1, ZEB2
